Paper: PMC6121053
Source: Rummagene, which extracts columns of genes from supplementary tables. Genes are given as human symbols even where the study used another organism, and not in the table's order.

Column: cbm-15-3-228.nxml--Gene
Caption: **Table 2**  Sequences of PCR primersLCPAT1BECLIN1LC3BP62ATG3ATG5ATG7ATG12ATG14β-ACTIN
Genes (6): ATG12, ATG14, ATG3, ATG5, ATG7, MAP1LC3B
